Source: Rummagene, which extracts columns of genes from supplementary tables. Genes are given as human symbols even where the study used another organism, and not in the table's order.

Genes (11): CDH1, CDH11, CLDN1, COL4A1, CTNNB1, FN1, GSK3B, MMP2, S100A4, SDC1, TWIST1
Column: elife-103321.nxml-Author_response_table_1-HUGO_Gene_Symbol

Genes (9): ACTL6A, BOP1, CBX3, EXOSC4, HDGFL3, RUVBL1, VRK1, YEATS2, ZFP57
Column: elife-103321-supp1.xlsx-Sheet1-Supplementary_file_1_Results_for_differential_gene_expression_analysis_for_10_shortlisted_epigenetic_factors

Genes (2380): AACS, AADAT, ABAT, ABCA2, ABCA5, ABCB10, ABCB7, ABCB8, ABCC2, ABCC3, ABCC4, ABCD3, ABT1, ACAA1, ACACA, ACAD10, ACADM, ACAP3, ACER3, ACIN1, ACLY, ACO2, ACP2, ACSL1, ACSL3, ACSL5, ACSM5, ACSS2, ACTB, ACTG2, ACTN4, ACTR10, ACTR1B, ADA, ADAM10, ADAM12, ADAM23, ADAM32, ADAM9, ADAMTS1, ADAMTS2, ADAMTS5, ADAMTS7, ADAMTSL3, ADCK2, ADD1, ADD3, ADGRA3, ADGRB1, ADGRB2, ADGRL3, ADIRF, ADNP2, ADORA1, ADPGK, AFG3L2, AGAP3, AGL, AGRN, AGTRAP, AHCY, AHCYL1, AHDC1, AHNAK2, AK2, AK3, AK4, AKAP1, AKAP11, AKR1B1, AKR1B15, AKR1C1, AKR1C2, AKT1, AKT3, ALCAM, ALDH3A2, ALDOC, ALG12, ALG5, ALKBH7, ALMS1, ALS2, ALX4, AMFR, AMPH, ANAPC15, ANAPC2, ANGPT1, ANKFY1, ANKH, ANKLE2, ANKRD10, ANKRD39, ANKRD46, ANKRD50, ANKRD9, ANO10, ANXA11, ANXA2, ANXA8, ANXA8L1, AP2A1, AP3B1, AP3M1, AP3S1, AP4E1, AP5M1, APBA2, APCDD1, APEX1, APMAP, APOC3, APOO, APPL1, APRT, AQP9, AQR, ARAF, ARB2A, ARFGAP2, ARGLU1, ARHGAP1, ARHGAP23, ARHGAP28, ARHGAP32, ARHGAP42, ARHGAP6, ARHGDIA, ARHGEF12, ARHGEF26, ARHGEF40, ARHGEF5, ARHGEF7, ARIH1, ARL15, ARL6IP5, ARL6IP6, ARLN, ARMCX5, ARNT, ARPP19, ARSD, ASAP3, ASF1B, ASPH, ASPSCR1, ATF5, ATG16L2, ATM, ATOH8, ATOSA, ATP13A1, ATP1B1, ATP1B3, ATP2B4, ATP2C1, ATP5F1A, ATP5F1B, ATP5F1C, ATP5F1D, ATP5MC1, ATP5MC2, ATP5MC3, ATP5MF, ATP5MJ, ATP5MK, ATP5PB, ATP5PD, ATP5PF, ATP6AP1, ATP6V0D1, ATP6V0E1, ATP6V0E2, ATP6V1A, ATP6V1F, ATP7B, ATP9A, ATP9B, ATPAF1, ATR, ATRAID, AURKAIP1, AXIN2, B2M, B3GLCT, B3GNT5, B3GNT9, B4GALNT1, B4GALT5, B4GALT6, B9D1, BAALC, BACE1, BAG1, BANF1, BAP1, BATF, BBOX1, BCAP31, BCKDK, BCL2L11, BCL9L, BDH1, BECN1, BEND3, BEST1, BHLHE40, BICC1, BICD2, BIN1, BLCAP, BLM, BLMH, BLOC1S6, BLTP2, BMF, BMP1, BNIP3, BNIP3L, BOLA3, BPNT2, BRAT1, BRCA1, BRCC3, BRD7, BRI3BP, BRIP1, BRK1, BRSK2, BRWD1, BRWD3, BSG, BTBD1, BTBD10, BTBD7, BTF3, BTG3, BTN2A1, BTN3A1, BUD23, BZW1, C12orf57, C1GALT1C1, C1QBP, C1QL1, C1R, C1RL, C1S, C1orf198, C21orf91, C2CD3, C5AR2, C5orf15, C6, C6orf89, CA9, CABIN1, CABLES2, CACNA1C, CACNB4, CACYBP, CADM3, CADPS2, CALD1, CALM1, CALR, CAMK4, CAND1, CANX, CAPN1, CAPN2, CAPN5, CAPNS1, CAPRIN1, CAPZA1, CAPZB, CARD6, CARS2, CASD1, CASP1, CASP2, CASP7, CAT, CAV1, CAV2, CAVIN1, CAVIN3, CBFB, CC2D1A, CCAR1, CCDC102B, CCDC14, CCDC187, CCDC47, CCDC57, CCDC85A, CCDC85B, CCDC93, CCDC9B, CCHCR1, CCN4, CCN5, CCNE1, CCNE2, CCNL1, CCNL2, CCS, CCT2, CCT3, CCT7, CD109, CD151, CD24, CD276, CD302, CD36, CD59, CD81, CD82, CD83, CD99, CD99L2, CDC37, CDC42, CDC7, CDCA7L, CDH11, CDH13, CDH18, CDH3, CDH6, CDIPT, CDK11B, CDK5R1, CDK6, CDR2L, CEMIP2, CEP131, CEP250, CEP295, CEP78, CERK, CERS6, CES2, CETN2, CFAP97, CFL1, CHAF1A, CHCHD1, CHCHD10, CHCHD2, CHCHD3, CHD4, CHD7, CHD8, CHD9, CHI3L1, CHID1, CHLSN, CHPF2, CHRNA5, CHST1, CHST12, CHST14, CHST2, CHSY1, CHSY3, CHUK, CHURC1, CIAO2A, CIDEC, CISD3, CKAP4, CLASP1, CLCN3, CLCNKA, CLK1, CLK2, CLMN, CLMP, CLN5, CLN6, CLOCK, CLPTM1, CLPTM1L, CLPX, CLSPN, CLTC, CLUH, CLYBL, CMBL, CMPK2, CMTM4, CMTM6, CNDP2, CNNM3, CNOT11, CNP, CNPY4, COA4, COL12A1, COL16A1, COL18A1, COL1A1, COL1A2, COL23A1, COL3A1, COL4A1, COL4A2, COL5A1, COL5A2, COL5A3, COL6A1, COL6A2, COL7A1, COLGALT1, COMMD1, COMMD2, COMMD4, COMMD6, COMT, COPS6, COPS7A, COPS8, COPS9, COQ7, COQ9, COX11, COX4I1, COX5A, COX5B, COX6B1, COX6C, COX7A2, COX7B, COX7C, COX8A, COXFA4, CPD, CPE, CPNE3, CPNE7, CPOX, CPQ, CPS1, CPSF6, CPTP, CRABP2, CRACDL, CREB3L1, CREB3L2, CREBL2, CREBZF, CREG1, CRELD2, CRIP2, CRISPLD1, CRISPLD2, CRLF1, CROT, CRTAP, CRYAB, CRYL1, CS, CSAD, CSAG1, CSDE1, CSE1L, CSNK1A1, CSRP2, CSTB, CTBS, CTDSPL2, CTHRC1, CTNNB1, CTR9, CTSA, CTSB, CTSC, CTSD, CTSF, CTSL, CTSO, CTSZ, CTTN, CTTNBP2, CUL1, CUL4A, CUL4B, CUL5, CUX1, CWC15, CXCL12, CXCL16, CXXC1, CXXC5, CYB561, CYB561A3, CYB5R3, CYC1, CYCS, CYP19A1, CYP27C1, CYP2U1, CYP39A1, CYP4F22, CYP4V2, CYP7B1, CYREN, DACH1, DAD1, DAG1, DAGLA, DARS1, DAZAP1, DAZAP2, DBI, DBNL, DCAF6, DCAF8, DCBLD1, DCLK1, DCN, DCTPP1, DCXR, DDOST, DDR1, DDX17, DDX39B, DDX3X, DDX41, DDX49, DDX5, DDX54, DEAF1, DEGS1, DEPP1, DGCR2, DHCR7, DHFR, DHX29, DHX36, DHX57, DHX9, DIDO1, DIMT1, DIO2, DIPK1A, DIPK2A, DLAT, DLD, DLX3, DMAC2, DMAP1, DMXL2, DNA2, DNAAF5, DNAH1, DNAH7, DNAJA1, DNAJA2, DNAJB4, DNAJC10, DNAJC11, DNAJC15, DNAJC3, DNAJC4, DNM1L, DNM2, DNMT1, DOCK1, DOP1A, DPCD, DPP3, DPP4, DPP8, DPT, DPY19L1, DPY19L3, DPYSL3, DRAM1, DRC4, DROSHA, DSC3, DSEL, DSN1, DSP, DSTN, DTWD2, DUSP23, DUT, DYNC1I2, DYNC2I1, DYNC2I2, DZIP1L, EBPL, ECH1, ECHDC2, ECHS1, ECSIT, EDEM3, EDF1, EDIL3, EDRF1, EED, EEF1D, EEF2, EFCAB7, EFHD2, EFTUD2, EHD2, EI24, EID1, EIF1AX, EIF2A, EIF2AK2, EIF2AK4, EIF2B5, EIF2S1, EIF3A, EIF3D, EIF3G, EIF3K, EIF3L, EIF3M, EIF4A3, EIF4G1, EIF4G2, EIF4G3, EIF4H, EIF5B, ELMOD2, ELOB, ELOVL7, ELP4, EMC10, EMC3, EMC4, EMC7, EMILIN2, EML1, EMSY, EN1, ENAH, ENGASE, ENO1, ENOSF1, ENPP1, EOGT, EPB41L4A, EPHA3, EPHB6, EPHX1, EPM2AIP1, EPS8, ERAP1, ERCC3, ERCC6, ERCC6L, ERG, ERGIC2, ERGIC3, ERH, ERLIN1, ERLIN2, ERMP1, ERO1A, ESCO2, ESD, ESYT2, ETFA, EWSR1, EXOC4, EXOC7, EXT2, EXTL3, EZH2, F3, FABP5, FADS1, FADS2, FADS3, FAM111A, FAM111B, FAM120B, FAM162A, FAM168B, FAM180A, FAM199X, FAM234A, FAM3A, FAM50B, FAM81A, FANCA, FANCI, FARP1, FASN, FASTK, FASTKD1, FASTKD4, FAT1, FAT2, FAU, FBLN1, FBLN5, FBN1, FBXL17, FBXO21, FBXO3, FBXO32, FBXO33, FBXO44, FBXO9, FECH, FEN1, FERMT2, FH, FHIP1A, FHL3, FHOD1, FIBCD1, FIBP, FIGNL1, FITM2, FKBP5, FKBP7, FKBP8, FKBP9, FLII, FLNA, FN1, FN3KRP, FNDC10, FOCAD, FOXO1, FPR1, FRK, FRYL, FSCN1, FTH1, FTL, FTO, FUBP1, FUCA1, FUNDC2, FURIN, FUS, FUT8, FXN, FZD1, FZD6, FZD8, G6PD, GAA, GABRE, GALNT11, GANAB, GAPDH, GAS1, GAS2L1, GAS6, GAS7, GASK1B, GBE1, GBF1, GCA, GCLC, GFM1, GFUS, GGT7, GHITM, GINM1, GINS1, GINS2, GJA1, GK5, GLB1, GLCCI1, GLCE, GLI3, GLI4, GLIPR1, GLO1, GLS, GLT8D1, GLUL, GM2A, GMNN, GMPS, GNB5, GNG11, GNPTAB, GNPTG, GNS, GOLGA8A, GOLGA8B, GOLGB1, GOLM1, GOLM2, GOPC, GOSR1, GPAA1, GPAM, GPAT4, GPC1, GPC2, GPC6, GPD2, GPHN, GPI, GPM6B, GPNMB, GPR108, GPR153, GPR155, GPR180, GPRC5C, GPRIN1, GPX4, GRHPR, GRIK2, GRINA, GRPEL1, GSDMD, GSTA1, GSTA4, GSTK1, GSTM4, GSTO1, GSTZ1, GTF2I, GTF3A, GTF3C1, GTF3C3, GUK1, GUSB, GYS1, HACD1, HACD3, HADH, HAGHL, HAT1, HAUS2, HCFC1, HCFC1R1, HCFC2, HCN2, HCN3, HDAC1, HDAC3, HDAC5, HDGFL2, HDGFL3, HDLBP, HEBP1, HECTD3, HECW2, HELLS, HERC1, HERC2, HES4, HEXB, HEXIM1, HFE, HGF, HIGD2A, HIP1, HIPK2, HIPK3, HK1, HLA-F, HLTF, HM13, HMCES, HMCN1, HMG20A, HMGB1, HMGCR, HMGCS1, HMOX1, HNRNPA1, HNRNPA3, HNRNPD, HNRNPDL, HNRNPF, HNRNPH1, HNRNPH2, HNRNPK, HNRNPL, HNRNPM, HNRNPR, HOOK3, HPGD, HPRT1, HPS1, HPS3, HS6ST1, HS6ST2, HSD17B10, HSD17B12, HSD17B4, HSDL2, HSP90AA1, HSP90B1, HSPA12A, HSPA1A, HSPA1B, HSPA8, HSPB1, HSPB8, HSPBP1, HSPD1, HSPE1, HSPG2, HSPH1, HTATSF1, HTRA1, HTRA3, HUWE1, ICA1, ICA1L, ICMT, ID1, ID2, ID3, IDE, IDH2, IDH3A, IDH3G, IDI1, IER3IP1, IER5L, IFI27, IFI44, IFI44L, IFI6, IFITM3, IFT122, IFT22, IFT25, IFT46, IFT57, IFT70A, IFT70B, IGF1R, IGFBP4, IGFBP7, IGSF3, IKZF1, IL13RA1, IL1R1, IL1R2, IL6R, IL6ST, ILDR2, ILF3, IMMT, IMP3, IMPA1, INAFM1, INAFM2, INF2, INHBB, INSIG1, INSYN2B, INTS10, INTS4, IP6K1, IPO8, IQCE, IQGAP1, IQSEC1, IREB2, ISCU, ISOC1, IST1, ITFG1, ITGA1, ITGA11, ITGA3, ITGA5, ITGAV, ITGB1, ITGB3BP, ITGB5, ITM2B, ITPA, ITPR3, IVNS1ABP, IWS1, JADE2, JAKMIP3, JAZF1, JKAMP, JMJD8, JPH2, JRK, KANK2, KAT2A, KBTBD2, KBTBD4, KBTBD6, KBTBD7, KCNJ15, KCNMA1, KCTD12, KDELR1, KDELR2, KDR, KGD4, KHDC4, KHDRBS3, KIAA0232, KIAA0930, KIAA1143, KIAA1549, KIF3A, KIF9, KIRREL1, KLF12, KLHL20, KLHL4, KMT2A, KMT2C, KMT2E, KNTC1, KPNA3, KRT10, KRT14, KRT16, KRT18, KRT2, KRT5, KRT6A, KRT6B, KRT8, KRT81, KTN1, KYAT3, L1CAM, L3MBTL3, LAMA5, LAMB1, LAMB2, LAMC1, LAMP1, LAMP2, LAMTOR1, LAMTOR2, LAMTOR4, LAMTOR5, LANCL2, LAPTM5, LARP7, LATS2, LBR, LDHA, LDLRAD3, LDLRAP1, LEF1, LENG8, LFNG, LGR4, LGR6, LIG1, LIMK2, LINC02798, LIPA, LIPG, LMAN1, LMAN2, LMBRD1, LMCD1, LMNA, LMO3, LNPEP, LNPK, LOC728743, LONP2, LOXL2, LPCAT3, LRATD1, LRBA, LRFN1, LRFN3, LRMDA, LRP1, LRP10, LRP3, LRP5, LRP8, LRPAP1, LRRC20, LRRC39, LRRC41, LRRC45, LRRC8C, LRRCC1, LRRFIP1, LRRK1, LRRK2, LSP1, LTBP2, LTBR, LUC7L, LUC7L2, LUC7L3, LUM, LUZP2, LY6K, LYN, LYSMD3, LYSMD4, LZIC, MAFB, MAGEA12, MAGEA3, MAGEA6, MAGEC1, MAGI1, MAN1A2, MAN2A2, MAN2C1, MANSC1, MAOA, MAP1A, MAP3K2, MAP3K3, MAP3K6, MAPDA, MAPK1, MAPK1IP1L, MAPK3, MAPK6, MAPK8IP3, MARCHF6, MARCHF7, MAST3, MATCAP1, MBD4, MBOAT7, MBTPS1, MBTPS2, MCAM, MCCC2, MCM2, MCM3, MCM3AP, MCM4, MCM5, MCM6, MCM7, MCRIP2, MCTS1, MDH1, MDH2, MDM2, MED28, MED31, MED4, MEGF8, MEIS1, MEIS2, MEN1, MESD, METAP2, METRN, MFAP1, MFGE8, MFN2, MFSD1, MFSD11, MFSD6, MGAT4A, MGAT4B, MGP, MGST2, MGST3, MICAL2, MICALL2, MICOS13, MIEF2, MIER3, MINDY2, MKI67, MLEC, MME, MMP14, MMP2, MMP24OS, MMP28, MMP7, MN1, MNS1, MOB1A, MOCS2, MORF4L1, MORF4L2, MORN2, MPC2, MPDU1, MPHOSPH8, MPP1, MPPED2, MPZL1, MRE11, MRFAP1, MRI1, MRPL11, MRPL19, MRPL21, MRPL27, MRPL30, MRPL34, MRPL35, MRPL4, MRPL48, MRPS11, MRPS12, MRPS14, MRPS22, MRPS25, MRPS33, MRPS5, MRPS7, MRPS9, MRS2, MRTFB, MSH2, MSH3, MSH6, MSI2, MSMO1, MSN, MSRB1, MSRB2, MSRB3, MSX1, MTCH2, MTF2, MTFR1L, MTHFD1, MTIF3, MTLN, MTPN, MTREX, MVK, MXD4, MYBPH, MYCBP2, MYDGF, MYH9, MYL12B, MYL9, MYLK, MYO18A, MYO1D, MYO5A, MYT1, MZT2A, MZT2B, NAA38, NAB1, NACA, NACC2, NADK2, NADSYN1, NAGPA, NAPA, NAPEPLD, NASP, NAT10, NAV1, NCAPD3, NCBP1, NCDN, NCKIPSD, NCLN, NCOA4, NCSTN, NDC1, NDNF, NDRG1, NDRG3, NDST1, NDST4, NDUFA1, NDUFA10, NDUFA12, NDUFA3, NDUFA5, NDUFA6, NDUFA8, NDUFA9, NDUFAF1, NDUFB10, NDUFB2, NDUFB3, NDUFB4, NDUFB7, NDUFS2, NDUFS3, NDUFS4, NDUFS5, NDUFS6, NDUFS7, NDUFS8, NDUFV1, NEBL, NEFL, NEK4, NEK9, NFKBIA, NGLY1, NHERF1, NHLRC2, NID1, NIN, NIPAL2, NKD1, NKIRAS2, NKTR, NLGN2, NMB, NME4, NNMT, NNT, NOL3, NOMO1, NOMO2, NONO, NOTUM, NPAT, NPC2, NPHP4, NPNT, NPR3, NPTN, NQO1, NR2C1, NR2F6, NR3C2, NRAS, NRBP1, NRCAM, NREP, NSA2, NSD1, NT5DC1, NTNG1, NTRK2, NUCB1, NUDC, NUDT15, NUDT22, NUDT3, NUMA1, NUMBL, NUP205, NUP58, NXPE3, NXT1, NXT2, OAS3, OAZ1, OAZ2, OBSL1, OCIAD1, OGDH, OGFOD3, OLA1, OLFML2A, OLFML2B, OLFML3, OPLAH, OS9, OSBPL5, OSTC, OTOGL, OTUB1, OXA1L, OXCT1, P3H1, P4HA1, P4HA2, P4HB, PABIR2, PAFAH1B1, PAFAH1B2, PALLD, PAM, PANK4, PANX1, PAPLN, PAPPA, PAPSS1, PAQR4, PARK7, PARM1, PARP4, PARVA, PASK, PATJ, PAXIP1, PC, PCDH18, PCDH7, PCDH9, PCDHB11, PCDHGC3, PCGF3, PCGF5, PCNA, PCNT, PCSK5, PCSK7, PCSK9, PCTP, PCYOX1, PCYOX1L, PDCD6IP, PDCD7, PDCL, PDCL3, PDE10A, PDE3A, PDE4A, PDE4DIP, PDE5A, PDE7B, PDGFRA, PDGFRB, PDHA1, PDIA3, PDIA4, PDK1, PDK3, PDLIM4, PDPN, PDS5B, PEBP1, PEDS1, PEG10, PELI3, PELO, PEPD, PER1, PER3, PEX1, PEX11A, PEX11B, PEX2, PFKL, PFN1, PFN2, PGAM1, PGAP3, PGAP4, PGD, PGK1, PGM1, PGRMC1, PHB1, PHB2, PHF10, PHF11, PHF13, PHKB, PHLDA3, PHLDB1, PHRF1, PI15, PI4K2B, PI4KA, PIAS1, PIEZO1, PIGB, PIGN, PIGQ, PIGS, PIGT, PIGU, PIK3C3, PIK3R1, PIK3R4, PIP5K1C, PITPNA, PITX2, PJA2, PKD2, PKDCC, PKM, PKNOX1, PKNOX2, PKP1, PLA2G12A, PLA2G4A, PLA2R1, PLCB3, PLCG1, PLCL2, PLCXD3, PLD3, PLD5, PLEC, PLEKHA1, PLEKHA3, PLEKHG4B, PLEKHG5, PLIN2, PLOD1, PLOD2, PLP1, PLPP1, PLPP4, PLSCR4, PLXDC1, PLXDC2, PLXNA3, PLXNB1, PLXNB2, PLXND1, PMEPA1, PML, PMPCB, PNISR, PNN, PNPLA6, POFUT2, POFUT4, POGLUT2, POGLUT3, POLA1, POLD1, POLD2, POLD3, POLE, POLG, POLR2B, POLR2E, POLR2F, POLR2I, POLR2L, POMGNT1, POMK, POMP, POP1, POP4, PORCN, POSTN, POU2F1, PPA2, PPARGC1B, PPDPF, PPFIA4, PPIB, PPIC, PPIG, PPIP5K2, PPL, PPM1L, PPP1R14B, PPP2R1A, PPP2R1B, PPP6R2, PPT1, PPWD1, PRAME, PRCC, PRDM5, PRDX1, PRDX2, PRDX4, PRDX5, PRKAR1A, PRKCD, PRMT2IP, PRP4K, PRPF19, PRPF38A, PRPF40A, PRPF8, PRPS2, PRRC1, PRRG4, PRRX1, PRSS23, PRTG, PRUNE2, PSAP, PSD4, PSMA3, PSMA4, PSMB4, PSMC2, PSMD3, PSMD6, PSPC1, PTGER2, PTGES2, PTGFR, PTGFRN, PTGR3, PTGS1, PTK7, PTMA, PTMS, PTN, PTPRA, PTPRB, PTPRD, PTPRK, PTPRM, PTPRO, PTPRU, PUS7, PWWP3A, PXMP4, PYGO1, QARS1, RAB11A, RAB1B, RAB27B, RAB2A, RAB31, RAB34, RAB3IP, RAB4A, RAB7A, RAB8B, RABEP2, RABGAP1L, RAC1, RACK1, RAD51D, RAD54L, RADX, RAMP1, RANBP2, RANBP3L, RAP1GAP, RASA3, RASSF7, RB1, RBBP4, RBBP6, RBBP7, RBFA, RBIS, RBL1, RBL2, RBM12, RBM23, RBM25, RBM26, RBM3, RBM33, RBM4, RBM45, RBM5, RBM7, RBM8A, RBMX, RBP4, RBX1, RCAN3, RCBTB1, RCN2, RCN3, RDH10, RECK, RECQL, REEP1, REEP5, REEP6, REPIN1, REPS2, RER1, RERG, RFC3, RFC5, RFX7, RFXAP, RGCC, RHBDD2, RHBDF1, RHBDL3, RHOA, RHOD, RHOG, RHOT2, RIBC2, RIF1, RMDN1, RNASEH2B, RNF11, RNF128, RNF145, RNF20, RNF220, RNF40, RNF6, RNPC3, RNPS1, ROBO1, ROS1, RPA1, RPL10, RPL10A, RPL11, RPL12, RPL13, RPL13A, RPL14, RPL15, RPL18, RPL18A, RPL19, RPL21, RPL22, RPL23, RPL24, RPL27, RPL27A, RPL28, RPL29, RPL3, RPL31, RPL32, RPL34, RPL35, RPL35A, RPL36, RPL36A, RPL36AL, RPL37, RPL37A, RPL38, RPL39, RPL4, RPL41, RPL5, RPL6, RPL7, RPL7A, RPL8, RPL9, RPLP0, RPLP1, RPLP2, RPN1, RPN2, RPP25, RPS11, RPS13, RPS14, RPS15, RPS16, RPS17, RPS18, RPS19, RPS2, RPS20, RPS21, RPS23, RPS24, RPS27, RPS27L, RPS28, RPS3, RPS3A, RPS4X, RPS5, RPS6, RPS6KA1, RPS6KA3, RPS7, RPS8, RPS9, RPSA, RRAD, RRAGA, RRM1, RRM2, RRP1B, RSRC1, RSRP1, RTF1, RTL8C, RTN1, RTN4RL1, RUFY1, RUNX3, RUSC1, RUSF1, S100A16, S100A2, S100A3, S100A4, S100A6, SACK1H, SAFB, SAMD1, SAMD11, SAMHD1, SAP18, SARAF, SAT1, SATB1, SBSPON, SC5D, SCAF11, SCAMP2, SCAMP3, SCAP, SCARA5, SCARB2, SCD, SCD5, SCFD2, SCG5, SCML1, SCNN1A, SCOC, SCP2, SCPEP1, SDC2, SDC3, SDF4, SDHA, SDHB, SDHC, SDHD, SEC11A, SEC11C, SEC14L2, SEC24C, SEC31B, SEC61B, SECISBP2L, SECTM1, SELENOF, SELENOP, SELENOT, SELPLG, SEMA3C, SEMA4B, SEMA4D, SEMA4F, SEMA5A, SEPTIN2, SEPTIN7, SEPTIN8, SERBP1, SERF2, SERINC3, SERPINB5, SERPINH1, SESTD1, SF3A1, SF3B1, SF3B2, SF3B3, SFPQ, SFRP1, SFRP2, SFSWAP, SFXN1, SGCE, SH3BGRL, SH3BGRL3, SH3D19, SHISAL1, SHLD2, SHMT1, SIDT2, SIGMAR1, SIMC1, SIN3A, SIRPA, SIVA1, SKI, SKIC3, SKIC8, SKP1, SKP2, SLBP, SLC10A3, SLC12A9, SLC16A3, SLC16A9, SLC1A3, SLC22A23, SLC23A2, SLC25A11, SLC25A12, SLC25A15, SLC25A23, SLC25A3, SLC25A30, SLC25A36, SLC25A39, SLC25A4, SLC25A46, SLC25A5, SLC26A6, SLC27A1, SLC27A3, SLC2A13, SLC2A5, SLC30A5, SLC35A4, SLC35A5, SLC35B4, SLC36A4, SLC37A2, SLC39A13, SLC39A8, SLC44A1, SLC44A2, SLC47A2, SLC4A2, SLC4A3, SLC5A3, SLC66A2, SLC67A1, SLC6A6, SLC71A2, SLC9A6, SLC9D1, SLCO2A1, SLCO3A1, SLF2, SLIRP, SLITRK3, SLITRK6, SMAD5, SMARCA4, SMARCA5, SMC1A, SMCHD1, SMDT1, SMG1, SMPD1, SMPD4, SNAP23, SNAP29, SNAPIN, SNN, SNRNP200, SNRNP48, SNRNP70, SNRPD3, SNTB2, SNX1, SNX10, SNX12, SNX18, SNX19, SNX22, SNX3, SNX33, SOAT1, SOD1, SON, SORBS2, SORT1, SOX18, SOX2, SOX5, SP3, SPANXD, SPARC, SPART, SPAST, SPATA6, SPCS1, SPCS2, SPCS3, SPG11, SPG21, SPG7, SPIN1, SPIN4, SPOCD1, SPOCK3, SPPL2A, SPPL2B, SPTSSA, SRD5A1, SREBF1, SREK1, SREK1IP1, SRP14, SRPRB, SRRM1, SRRM2, SRRM3, SRRT, SRSF1, SRSF10, SRSF11, SRSF2, SRSF4, SRSF6, SRSF7, SRSF9, SSBP2, SSH3, SSR1, SSR2, ST13, STAC2, STARD10, STARD7, STARD9, STAT1, STEAP3, STEAP4, STMP1, STOX1, STRA6, STRADA, STRAP, STT3B, STUB1, STX17, SUB1, SUCLA2, SUCLG2, SUFU, SULF1, SULF2, SUMF2, SUMO3, SUN1, SUSD5, SVEP1, SYF2, SYNE1, SYNE2, SYNJ1, SYNJ2BP, SYNM, SYPL1, SYT12, SYT7, SYTL2, TACSTD2, TAF6L, TAGLN, TAGLN2, TANGO2, TARBP1, TARDBP, TBC1D1, TBC1D2B, TBC1D5, TBC1D8, TBC1D8B, TBC1D9B, TBCA, TBX18, TBXAS1, TCEAL4, TCERG1, TCF12, TCF25, TCF4, TCFL5, TCTN2, TCTN3, TDG, TECR, TELO2, TENM2, TENT5A, TENT5B, TERF1, TET1, TEX261, TEX264, TFCP2L1, TFDP1, TFPI2, TFR2, TFRC, TGFB1, TGFBI, THADA, THBS1, THEM6, THOC2, THOP1, TIA1, TICRR, TIMM13, TIMM17B, TIMM21, TIMM8B, TIMP1, TIMP2, TIMP4, TINAGL1, TIPIN, TKT, TLE2, TLE5, TLL1, TLR3, TLR6, TM2D1, TM2D3, TM7SF3, TM9SF2, TM9SF3, TM9SF4, TMCO1, TMED10, TMED2, TMED3, TMED8, TMED9, TMEM100, TMEM106B, TMEM106C, TMEM109, TMEM115, TMEM119, TMEM123, TMEM127, TMEM132D, TMEM135, TMEM144, TMEM147, TMEM14A, TMEM161B, TMEM165, TMEM167A, TMEM170B, TMEM179B, TMEM183A, TMEM184C, TMEM192, TMEM201, TMEM231, TMEM245, TMEM248, TMEM258, TMEM259, TMEM47, TMEM50B, TMEM59, TMEM63B, TMEM64, TMEM87A, TMEM87B, TMEM8B, TMEM94, TMEM97, TMEM9B, TMTC4, TMX1, TMX3, TMX4, TNFRSF1A, TNFRSF21, TNS2, TNS3, TOB1, TOMM40, TOMM40L, TONSL, TOP2B, TOR1AIP1, TP53BP1, TP53INP1, TP53INP2, TP73, TPGS1, TPI1, TPM1, TPM4, TPP1, TPP2, TPPP, TPR, TPST2, TPT1, TRA2A, TRA2B, TRAK2, TRAPPC6A, TRIM28, TRIM29, TRIM37, TRIP11, TRIP6, TRMT1L, TRNP1, TRPM7, TRRAP, TSG101, TSHZ1, TSKU, TSLIG3B, TSN, TSPAN3, TSPAN6, TSPO, TSPYL1, TTC12, TTC19, TTC3, TTC38, TTPAL, TTYH3, TUB, TUBB4B, TUBGCP3, TUBGCP4, TUBGCP6, TUFM, TUSC3, TWIST1, TWSG1, TXN, TXN2, TXNDC16, TXNL4A, TYMS, U2AF2, U2SURP, UAP1L1, UBA52, UBAC2, UBAP1L, UBAP2L, UBE2Q2, UBE3C, UBE4A, UBL5, UBR1, UBR3, UBR7, UBXN4, UFC1, UGDH, UGGT2, UGP2, UGT1A7, ULK2, ULK3, UNC45A, UNC50, UNC93B1, UNG, UNKL, UQCRB, UQCRC1, UQCRC2, UQCRFS1, UQCRH, UQCRHL, URGCP, USP12, USP14, USP19, USP2, USP35, USP48, USP8, UTP11, UTP14A, UTP20, UXS1, UXT, VAMP1, VAMP3, VANGL1, VAPA, VAPB, VASN, VCP, VDAC1, VIPR1, VMA21, VMA22, VPS13C, VPS18, VPS26B, VPS36, VPS9D1, VSTM2L, VWA8, WASHC4, WBP11, WDR1, WDR11, WDR19, WDR33, WDR41, WDR6, WDR70, WDR76, WDR82, WDR90, WDR91, WFS1, WIPF1, WNT5B, WWOX, XPO4, XRCC5, XRN1, XXYLT1, YEATS2, YIF1B, YTHDC2, YTHDF3, YWHAB, YWHAE, YY1, ZBED5, ZBTB16, ZBTB40, ZBTB44, ZBTB45, ZC3H12A, ZC3H13, ZC3H14, ZC3HAV1, ZDHHC1, ZDHHC13, ZDHHC17, ZDHHC20, ZDHHC6, ZFHX4, ZFYVE19, ZHX3, ZKSCAN1, ZMIZ1, ZMYM2, ZNF207, ZNF236, ZNF248, ZNF282, ZNF326, ZNF33A, ZNF33B, ZNF367, ZNF385B, ZNF395, ZNF444, ZNF45, ZNF469, ZNF503, ZNF516, ZNF580, ZNF618, ZNF664, ZNF672, ZNF675, ZNF692, ZNF711, ZNF746, ZNF771, ZNF785, ZNF792, ZNF862, ZNF91, ZNG1A, ZRANB2, ZSCAN25, ZSCAN31, ZSWIM1, ZW10, ZWILCH, ZWINT
Column: elife-103321-supp2.xlsx-Sheet1-Supplementary_file_2_Differentially_expressed_genes_in_shControl_vs_shYEATS2_RNA-seq_data_FDR-adjusted_p_0_05

Paper: PMC12352869 (part 1 of 4)
